Gene lists read by software from the paper's tables and supplementary files (Rummagene). Names were converted to human gene symbols, whatever the organism studied; row order is not kept.

Genes (16): ABCB1, ANXA6, G6PD, LDHB, HSPB1, GGCT, ANXA2, ANXA5, ANXA1, KRT8, GSTP1, IDH2, IDH1, HMGA1, LAMP2, FABP5
Column: srep09301.pdf-2-KRT19

Paper: PMC4377623
